Paper: PMC5390115 (part 11 of 38)
Source: Rummagene, which extracts columns of genes from supplementary tables. Genes are given as human symbols even where the study used another organism, and not in the table's order.

Column: mmc4.xlsx-DE_Lists-Unnamed_9
Genes (899): A2ML1, AASS, ACAP1, ACOXL, ACSM3, ACTA1, ACTN3, ADAMTS19, ADAMTS20, ADAMTS8, ADCY2, ADCY5, ADD2, ADGRB1, ADGRG2, ADGRG5, ADGRL1, ADGRV1, ADM2, ADRA2B, ADRA2C, AFP, AIF1, AIF1L, ALDH1B1, ALPL, AMBP, ANK2, ANK3, ANKEF1, ANKRD18A, ANKRD18B, ANKRD24, ANKRD34B, ANOS1, AP1M2, APOBEC3B, APOC1, ARFGEF3, ARHGAP11A, ARHGAP8, ARHGEF39, ARHGEF5, ART5, ASF1B, ASNS, ASPM, ASPNAT, ASRGL1, ASTN1, ATAD5, ATCAY, ATIC, ATP1A3, ATP5MF-PTCD1, AUNIP, AURKA, AURKB, B3GALT5, B3GAT1, B3GNT7, BCAM, BDH1, BEND3, BEND4, BEX1, BEX2, BEX5, BICDL1, BICDL2, BIRC5, BLM, BRCA1, BRI3BP, BSPRY, BST2, BTBD17, BUB1, BUB1B, C1orf116, C1orf226, C1orf94, C2CD4C, C6orf141, C8orf44-SGK3, CA14, CACNA2D2, CADM2, CADM3, CALB1, CALCR, CALN1, CAMKV, CAMSAP3, CAPN13, CAPN6, CARD11, CARMIL1, CBLC, CBS, CCDC141, CCDC169, CCDC88B, CCKBR, CCNA2, CCNB1, CCNB1IP1, CCNB2, CCNE1, CD177, CD24, CD74, CDC20, CDC25A, CDC25C, CDC45, CDC50B, CDC6, CDCA2, CDCA5, CDCA7, CDCA7L, CDCA8, CDH1, CDH3, CDH4, CDHR1, CDK1, CDKN3, CDS1, CDT1, CECR2, CELF5, CENPA, CENPF, CENPH, CENPM, CENPU, CENPV, CENPW, CEP72, CERS4, CFAP95, CGN, CHAF1A, CHAF1B, CHCHD6, CHEK2, CHGA, CHRDL1, CHRNA9, CHRNB2, CHST13, CHST4, CHST8, CHST9, CIT, CKB, CKMT1A, CKMT1B, CKS1B, CKS2, CLDN10, CLDN19, CLDN3, CLDN4, CLDN6, CNFN, CNKSR1, CNKSR2, CNMD, CNTN1, CNTN2, CNTNAP2, COBL, COCH, COL26A1, COL2A1, COL9A1, COL9A3, COLGALT2, COQ3, CORO2A, CPNE9, CPVL, CR2, CRABP1, CRB2, CRB3, CRIP3, CRIPTO, CRYBB1, CRYBG2, CRYGD, CRYM, CTCFL, CTH, CTNNA2, CTNND2, CTSH, CTSV, CUX2, CUZD1, CXADR, CYP26A1, CYP2S1, DAB1, DACT2, DCAF12L1, DCX, DDX25, DENND1C, DEPDC1, DEPDC1B, DGKK, DHCR24, DHFR, DHRS11, DIRAS1, DLG2, DLGAP1, DLGAP3, DLGAP5, DLL3, DMKN, DNA2, DNAAF4, DNMT3B, DPEP3, DPF1, DPP10, DPP6, DPPA2, DPPA4, DPYSL5, DRAXIN, DSCC1, DSG2, DTL, DTNB, DUSP26, E2F1, E2F2, E2F8, ECEL1, EDARADD, EDNRB, EEF1A2, EMILIN3, EMX1, ENHO, ENPP5, ENTREP1, EPB41L4B, EPCAM, EPHA1, EPHA8, EPHB6, EPHX2, EPHX3, EPPK1, ERBB2, ERBB3, ERCC6L, ERVMER34-1, ESCO2, ESPL1, ESRP1, ESRP2, EXO1, FAAH2, FABP6, FABP7, FAHD2B, FAM110C, FAM117A, FAM124A, FAM156B, FAM169A, FAM241B, FANCD2, FANCI, FAT3, FAXC, FBN3, FBP1, FBXO41, FCRL5, FERMT1, FGF13, FGF19, FGFBP3, FGFR2, FGFR4, FHDC1, FHIP1A, FIRRM, FOXA3, FOXD3, FOXH1, FOXJ1, FOXM1, FRAS1, FREM2, FXYD7, FZD5, FZD7, GABRA1, GABRA5, GABRB3, GABRP, GAL3ST1, GAL3ST3, GALNT12, GALNT14, GALNT16, GALNT17, GAPDHS, GATM, GCDH, GCK, GCNT2, GDAP1L1, GDF3, GDPD2, GINS1, GINS2, GINS4, GLB1L2, GLB1L3, GLDC, GLS2, GLT1D1, GLYATL1, GNAO1, GNG4, GOLGA6A, GOLGA6B, GOLT1A, GPC3, GPC4, GPHRB, GPM6A, GPR160, GPR176, GPR19, GPR27, GPR63, GPR75-ASB3, GPRIN2, GPT2, GPX3, GRB14, GRB7, GRHL2, GRIA4, GRID2, GRIK3, GRIK5, GRIP1, GRK3, GRM4, GRPR, GRTP1, GTSE1, GYG2, H2BC9, H4C12, HAPLN4, HAS3, HASPIN, HCN4, HELLS, HES3, HESX1, HHLA2, HJURP, HLA-DOA, HLA-DRA, HMGA1, HMGB2, HMMR, HMX2, HOMER2, HOOK1, HPCAL4, HPDL, HPN, HRH2, HRH3, HROB, HS3ST2, HS3ST4, HSD11B2, HSPD1, HTR1A, HTR3A, IDO1, IFNLR1, IGDCC3, IGFBPL1, IGLON5, IGSF1, IGSF21, IGSF3, IGSF5, IGSF9, IGSF9B, IL17RD, IL34, IMPA2, INAVA, INHBE, INPP5J, IQGAP2, IRS4, IRX2, ITIH5, ITLN2, JADE1, JAKMIP2, JARID2, JPH3, JPH4, KAT7, KCNG3, KCNH2, KCNK12, KCNK5, KCNQ2, KCTD14, KDF1, KHDRBS2, KIF11, KIF14, KIF15, KIF18B, KIF1A, KIF20A, KIF21A, KIF22, KIF23, KIF2C, KIF4A, KIF5A, KIF5C, KIFC1, KIRREL2, KLF15, KLHDC7A, KLHL13, KLHL23, KLK8, KLKB1, KLRG2, KNDC1, KNL1, KREMEN2, KRT19, KRT8, KRTCAP3, L1TD1, LAD1, LARGE2, LCK, LCTL, LEFTY1, LEFTY2, LGI2, LHFPL4, LIN28A, LIN28B, LINGO1, LMNB1, LMO3, LMTK3, LPAR3, LRAT, LRFN2, LRP8, LRRN1, LRRN2, LRRTM4, LSR, LY75-CD302, MACC1, MAD2L1, MAD2L2, MAGEA4, MAL2, MANEAL, MAP3K9, MAP7, MAPK4, MARVELD2, MARVELD3, MAT1A, MATK, MATN4, MBOAT1, MCM10, MCM2, MCM3, MCM4, MCM5, MCM6, MCM7, MED12L, MEST, MIS18A, MKI67, MND1, MOB3B, MSH2, MSI1, MTARC1, MTFR2, MTHFD1, MX2, MYBL2, MYBPC2, MYCN, MYH14, MYH2, MYO3A, NALCN, NALF2, NANOG, NAP1L2, NAP1L3, NASP, NCAN, NCAPH, NCCRP1, NDC80, NDUFC2-KCTD14, NEBL, NEFL, NEIL3, NEK2, NELL2, NFASC, NKAIN1, NKAIN4, NKD2, NKX1-2, NLGN1, NLGN4X, NME1-NME2, NMRK2, NMU, NODAL, NOS1AP, NPM3, NPY1R, NR6A1, NRN1L, NRXN1, NRXN2, NSG1, NSUN7, NT5M, NTS, NUDT1, NUDT10, NUP210, NUSAP1, OCLN, OGDHL, OIP5, OLFM1, ORC1, ORC6, OTX2, OVOL1, OVOL2, PACSIN1, PADI2, PAH, PAIP2B, PAK1, PAK6, PALM3, PAQR9, PARP1, PARPBP, PASK, PATJ, PCDH11X, PCK2, PCLAF, PCOLCE2, PCSK9, PCYT1B, PDCD2L, PDE9A, PDPN, PDZD4, PFAS, PGBD5, PHC1, PHF21B, PHGDH, PIF1, PIK3AP1, PIM2, PIMREG, PIP5K1B, PIPOX, PIWIL2, PKMYT1, PKP2, PKP3, PLA2G3, PLAAT3, PLCH1, PLEKHA7, PLEKHG4B, PLEKHG6, PLK1, PLK4, PLP1, PLPPR3, PLS1, PMEL, PNMA3, PNPLA5, POC1A, POC1B-GALNT4, POLE2, POLQ, POLR3G, POU3F1, POU5F1, PPM1E, PPM1J, PPP1R17, PPP1R1A, PPP2R2B, PPP2R2C, PRDM14, PRELP, PRIM1, PRIMA1, PRKCB, PRKCG, PRKCQ, PRKCZ, PRODH, PROM1, PRSS16, PRSS8, PSAT1, PSRC1, PTPN5, PTPRZ1, PTTG1, PYGM, RAB11FIP1, RAB11FIP4, RAB17, RAB25, RAB34, RAB39A, RAB39B, RAD51, RAD51AP1, RAD54L, RAP1GAP2, RARRES2, RASAL1, RASGEF1A, RASGRP1, RASL11B, RBFOX3, RBM47, RBPJL, RBPMS2, RCOR2, RFC3, RGL3, RGMA, RHBDL3, RIC3, RIMS3, RIMS4, RIPOR2, RMI2, RNASEH2A, RND2, RNF103-CHMP3, RORB, RPA3, RPRM, RRM2, RTKN2, RTN4R, RTP1, RYR1, RYR2, SACK1D, SACK1E, SACK1F, SACK1H, SALL2, SALL3, SALL4, SAPCD2, SBK1, SCG3, SCGB3A2, SCN4A, SCN5A, SCNN1A, SCUBE1, SEC14L5, SELENOV, SEMA4D, SEMG1, SEPHS1, SEPTIN3, SEZ6, SFMBT1, SFN, SFRP2, SFXN2, SH2D3A, SH2D5, SH3GL3, SHISA3, SHISA6, SHISAL1, SHISAL2B, SHMT1, SIT1, SKA3, SLAIN1, SLC16A1, SLC16A10, SLC16A9, SLC1A6, SLC27A2, SLC27A6, SLC30A2, SLC30A3, SLC34A2, SLC37A2, SLC38A4, SLC52A3, SLC7A3, SLC7A5, SLC7A8, SLITRK1, SLITRK3, SMIM24, SMN1, SMO, SMOC2, SMPDL3B, SNRPN, SNURF, SORCS1, SORL1, SOX2, SOX3, SP8, SPAG5, SPC24, SPIB, SPIN2A, SPINT1, SPINT2, SPMIP5, SPSB4, SPTBN2, SPTSSB, SSC4D, ST14, ST8SIA3, STK26, STK33, STOX2, STXBP5L, SUSD3, SYN3, SYNDIG1L, SYNE4, SYNGR3, SYT13, SYT2, SYT3, SYT4, SYT6, TAC3, TACC3, TAFA4, TAFA5, TBL1Y, TC2N, TCEAL2, TCERG1L, TCL1B, TEDC2, TENM1, TENT5B, TERF1, TERT, TESMIN, TET1, TEX15, TFCP2L1, THBS4, TICRR, TIMCC, TJP3, TLCD1, TLCD3B, TMEM125, TMEM52, TMEM59L, TMEM63C, TMEM97, TMPRSS2, TMSB15A, TMT1B, TNFRSF8, TNFSF12-TNFSF13, TNIK, TNK1, TNNI3, TNNT1, TOM1L1, TOP2A, TOX, TOX3, TPD52, TPX2, TRAIP, TRDN, TRIM54, TRIM6-TRIM34, TRIM71, TRIML2, TRIP13, TROAP, TRPM3, TSPAN33, TSPAN7, TSPOAP1, TSTD1, TTF2, TTK, TTYH1, TUBB2B, TUBB4A, TULP1, UBE2C, UBE2T, UCMA, UCP2, UGT3A2, UNC5D, UNG, URGCP-MRPS24, USP44, UTF1, VANGL2, VASH2, VIL1, VRK1, VRTN, VSNL1, VWC2, VWDE, WDR62, WFDC2, WFIKKN1, WIPF3, WNK2, WWC1, XK, YBX2, ZBTB8B, ZDHHC22, ZFHX2, ZFP42, ZIC3, ZIC5, ZMAT4, ZNF385C, ZNF488, ZNF589, ZNF649, ZNF732, ZNF80, ZNF90, ZSCAN10, ZSCAN31, ZWINT

Column: mmc4.xlsx-DE_Lists-Unnamed_10
Genes (1000): A2M, ABCA4, ABCA6, ABCA8, ABCC3, ABCG1, ABI3BP, ABLIM3, ACE, ACKR3, ACSS1, ACTA2, ACTG2, ACVRL1, ADAM12, ADAM33, ADAMTS2, ADAMTS4, ADAMTS9, ADCY4, ADGRA2, ADGRF5, ADGRG1, ADGRL4, AFAP1L1, AGFG2, AHNAK, AHNAK2, AHR, AHRR, AIRE, AJAP1, AKR1C1, AKR1C2, ALDH3B1, AMPD3, ANGPT2, ANGPTL2, ANGPTL4, ANKH, ANKRD1, ANKRD33, ANPEP, ANTXR2, ANXA1, ANXA2R, APBA1, APLN, APOD, APOL3, APOLD1, AQP1, AREG, ARHGAP18, ARHGAP24, ARHGAP25, ARHGAP29, ARHGAP31, ARHGAP6, ARHGDIB, ARHGEF15, ARHGEF17, ARHGEF28, ARID5B, ARSA, ATG16L2, ATOH8, ATOSA, ATOSB, ATP10D, ATP2B4, ATP8B4, ATXN1, B2M, BAALC, BAHCC1, BCL2, BCL3, BCL6, BCL6B, BDKRB1, BDKRB2, BGN, BHLHE40, BIRC3, BMP1, BMP2, BMP6, BTBD19, BTG2, BTN3A2, BTNL9, C11orf96, C1QTNF1, C1QTNF5, C1QTNF6, C1R, C1S, C2CD4A, C2CD4B, C3, C7, CA12, CA2, CACNA1C, CACNB3, CALCRL, CALHM5, CAMK2N1, CAPN2, CAPN3, CARD16, CARD8, CASP1, CASP4, CASP7, CAV1, CAV2, CAVIN1, CAVIN2, CAVIN3, CBLN1, CBLN3, CCDC102B, CCDC3, CCDC68, CCDC80, CCDC92, CCDC9B, CCL2, CCL20, CCN4, CD109, CD248, CD34, CD44, CD68, CD82, CD93, CD99, CDH11, CDH13, CDH5, CDH6, CDK19, CDKN1A, CDKN2A, CDKN2B, CDYL2, CEBPD, CEMIP, CERCAM, CETP, CFB, CFD, CFH, CHI3L1, CHI3L2, CHRNA1, CHST1, CHST15, CHSY3, CLCA2, CLDN11, CLDN5, CLEC11A, CLEC14A, CLEC1A, CLEC2B, CLIP4, CMKLR1, CNRIP1, CNTNAP1, COL12A1, COL13A1, COL15A1, COL16A1, COL19A1, COL1A1, COL1A2, COL3A1, COL4A1, COL4A2, COL5A1, COL5A2, COL5A3, COL6A1, COL6A2, COL6A3, COL7A1, COL8A1, COLEC10, COLEC12, COMMD3, COMMD3-BMI1, COPZ2, CORO2B, COX7A1, COXFA4L2, COXFA4L3, CPE, CPEB2, CPED1, CPM, CPNE5, CPQ, CPXM1, CREB5, CREG2, CRIP2, CSF2RB, CSF3, CSGALNACT1, CSPG4, CST2, CTHRC1, CTIF, CTNND1, CTSB, CTSF, CTSK, CTSO, CTSS, CUBN, CX3CL1, CXCL1, CXCL2, CXCL8, CXCR4, CYGB, CYP1A1, CYP1B1, CYP26B1, CYSLTR2, CYTH4, DAB2, DACH1, DCHS1, DCN, DDX60L, DENND3, DENND6B, DEPP1, DEPTOR, DIO2, DIO3, DIPK2B, DIRAS3, DISC1, DLC1, DLL4, DMTN, DNAH1, DOCK10, DOCK4, DOCK6, DOCK8, DOCK9, DRP2, DUSP1, DUSP18, DUSP4, DYNLT3, DYSF, EBF1, EBF3, EBF4, EBI3, ECE1, ECM1, ECSCR, EDN1, EDNRA, EFEMP2, EFNA1, EFNB2, EGFL7, EGFLAM, EGFR, EGLN1, EGR2, EGR3, EHBP1L1, EHD2, ELF4, ELK3, EMCN, EMILIN1, EMP1, EMP3, ENG, ENPEP, EPAS1, EPS8, ERAP2, EREG, ERG, ESAM, ESM1, ETS1, EVA1A, EVA1B, EXOC3L1, EXOC3L2, EYA4, F2RL2, F2RL3, F3, FAM114A1, FAM124B, FAM167B, FAM219A, FAM241A, FAM43A, FAM89A, FANK1, FAP, FAS, FBN1, FBRS, FBXO32, FCGRT, FCMR, FER1L6, FERMT3, FGF1, FGF7, FIBIN, FILIP1L, FKBP7, FKBP9, FLI1, FLRT2, FLT4, FN1, FOSB, FOSL2, FOXC1, FOXC2, FOXD1, FOXF1, FOXF2, FOXL1, FOXP2, FOXQ1, FOXS1, FRMD4B, FRMPD2, FZD1, FZD10, G0S2, GABRE, GALNT18, GALNT5, GASK1B, GATA2, GATA3, GBP1, GBP2, GBP3, GDF15, GDNF, GEM, GGT5, GIMAP1, GIMAP1-GIMAP5, GIMAP4, GIMAP5, GIMAP6, GIMAP8, GIPC3, GJA4, GLIPR1, GLIS1, GLIS3, GMFG, GNG11, GNG2, GOLGA7B, GPNMB, GPR162, GPR183, GPR4, GPR85, GPRC5A, GPRIN3, GRAP, GREM1, GRK5, GUCY1A1, GUCY1A2, HAPLN1, HBEGF, HCLS1, HCN2, HECA, HECW2, HEG1, HES4, HEY1, HGF, HGSNAT, HHAT, HHEX, HIC1, HIGD1B, HIVEP3, HLA-E, HLX, HOPX, HOXB2, HOXB3, HOXB4, HOXB5, HOXB6, HOXB7, HOXB8, HOXB9, HOXD1, HPCAL1, HPGD, HRH1, HSD11B1, HSF4, HSPB6, HSPG2, HTRA1, HTRA3, ICAM1, ICAM2, ICOSLG, IDUA, IER3, IER5L, IFI16, IFI44, IGF2, IGFBP1, IGFBP3, IGFBP4, IGFBP5, IGFBP7, IGFN1, IKBIP, IL11, IL13RA2, IL16, IL18R1, IL1A, IL1B, IL1R1, IL24, IL32, IL3RA, IL6, IL6ST, ILDR2, INHBA, INHBB, IRAG1, IRAK2, IRAK3, ISLR, ISLR2, ITGA1, ITGA10, ITGA11, ITGA2, ITGA4, ITGA5, ITGA8, ITGA9, ITGB3, ITGB4, ITPKB, ITPRID2, ITPRIPL2, JAG2, JAK2, JAK3, JCAD, JOSD2, JUN, JUNB, KANK3, KBTBD11, KCNA5, KCNE4, KCNF1, KCNJ15, KCNJ2, KCNJ8, KCNK3, KCNQ3, KDM6B, KIAA1755, KIF19, KIFAP3, KIFC3, KITLG, KL, KLF2, KLF4, KLF6, KLF9, KLHL41, KLHL5, KLHL6, KRT80, KYNU, LACC1, LAMA4, LAMB1, LAMB3, LAPTM5, LBH, LCP2, LDLRAD2, LGALS1, LGALS3, LIF, LIMCH1, LIMS3, LIX1L, LMNA, LMO2, LMOD1, LOX, LOXL2, LPAR1, LPAR6, LPCAT2, LRATD1, LRRC17, LRRC32, LRRC70, LRRC8C, LRRN3, LTB, LTBP1, LTBP2, LTBP3, LTK, LUM, LXN, LY6H, LY6K, LYL1, LYST, LYVE1, MAB21L2, MAF, MAFK, MAMLD1, MAN1A1, MAN2B2, MAP1A, MAP3K7CL, MAP3K8, MAPK10, MAPK11, MAST4, MBNL2, MCAM, ME3, MECOM, MEDAG, MEF2C, MEIS1, MEIS2, MFAP4, MFRP, MGLL, MGP, MICAL2, MICALL2, MICOS10-NBL1, MLKL, MLLT6, MMP1, MMP13, MMP14, MMP2, MMP3, MMRN2, MRC2, MSRB3, MSX1, MT2A, MTSS1, MTUS1, MVP, MXRA5, MYBPH, MYCT1, MYH3, MYOF, MYZAP, NBL1, NBPF10, NBPF14, NBPF15, NCOA7, NDNF, NDP, NDRG1, NEDD4, NFIC, NFIX, NFKB2, NHERF2, NID1, NID2, NLRC3, NLRC5, NLRP1, NNMT, NOS2, NOS3, NOTCH4, NOVA2, NOX4, NPAS2, NPDC1, NPR3, NPTX1, NR2F1, NR2F2, NR4A2, NR4A3, NRBP2, NRG1, NRN1, NRP1, NT5E, NTN1, NTN4, NXPH4, OAF, OAS3, OLAH, OLFML1, OPTN, OSMR, OSR1, OVGP1, P4HA2, P4HA3, PAG1, PALLD, PALMD, PAMR1, PAPPA, PARP10, PAX8, PCDH12, PCDH17, PCDHGA10, PCDHGA12, PCDHGA7, PCDHGB5, PCDHGB6, PCDHGB7, PCDHGC3, PCSK6, PDE1C, PDE3A, PDE4D, PDE7B, PDE8A, PDE8B, PDGFB, PDGFRA, PDGFRB, PDK4, PEAR1, PECAM1, PFKFB4, PGF, PHC2, PHLDA1, PHLDA2, PIK3CG, PIK3R6, PITPNM2, PKNOX2, PLA2G4A, PLA2R1, PLAGL1, PLAT, PLAU, PLCE1, PLCL1, PLD1, PLEK2, PLEKHG1, PLK2, PLOD1, PLP2, PLVAP, PLXDC1, PLXNA2, PLXNA3, PLXNB3, PLXND1, PMP22, POPDC1, POSTN, PPARG, PPP1R18, PPP1R9B, PPP2R5B, PRDM1, PRDM8, PREX1, PRG4, PRICKLE4, PRKCE, PRKCH, PRND, PROS1, PRR16, PRR29, PRRX1, PRSS1, PRSS23, PRSS3, PTCHD4, PTGDR2, PTGDS, PTGER4, PTGES, PTGFR, PTGIR, PTGS1, PTGS2, PTHLH, PTP4A3, PTPRB, PTPRE, PTPRM, PTX3, PWWP3B, PXDC1, QPCT, RAB27B, RAI1, RAMP2, RANBP3L, RARB, RASGRP3, RASIP1, RASSF2, RBM24, RCSD1, RFTN2, RFX8, RGCC, RGL1, RGS10, RGS20, RGS3, RGS4, RHOB, RHOBTB3, RHOJ, RIN2, RIN3, RIPOR1, RIPOR3, RNASE1, RNASE4, RNF152, RNF19A, ROBO4, RORA, RRAD, RUNX1, RUSC2, S100A3, S100A6, S1PR1, S1PR3, SAMD5, SAMD9, SAMD9L, SAT1, SCARF1, SCG2, SCHIP1, SCN3B, SEC16B, SEC31B, SEMA3C, SEMA5A, SEMA6D, SERF1A, SERPINE1, SFXN3, SGIP1, SGK3, SH2D3C, SH3BP5, SH3PXD2A, SH3RF3, SH3TC1, SHANK3, SHC2, SHC4, SHE, SIAE, SIK1, SIL1, SIPA1L2, SIX1, SIX2, SLC16A3, SLC16A6, SLC1A4, SLC22A4, SLC40A1, SLC46A3, SLC6A1, SLC6A12, SLC6A17, SLC7A14, SLC9A3, SLFN11, SLFN5, SLITRK2, SLITRK6, SMAD3, SMAD6, SMOC1, SMPD1, SMPDL3A, SMTN, SNAI2, SNED1, SOX17, SOX18, SOX5, SOX7, SP140L, SP6, SPARC, SPATA18, SPHK1, SPNS2, SPOCD1, SPON2, SPSB1, SPTA1, SPTBN5, SQOR, SRGN, SRPX2, SSC5D, ST3GAL1, ST8SIA4, STAB1, STARD13, STARD8, STC1, STING1, STX11, SULF2, SULT1C4, SUSD6, SVEP1, SVIL, SYNC, SYNE1, SYNE3, SYNM, SYNPO, SYTL3, SYTL4, TACC1, TAL1, TAMALIN, TBC1D3F, TBC1D9, TBX15, TBX18, TBX2, TBX3, TBX5, TBXA2R, TCEA3, TCIM, TCIRG1, TDRD10, TENM4, TF, TFAP2C, TFPI, TFPI2, TGFB1, TGFB1I1, TGFB2, TGFB3, TGFBI, TGFBR2, TGM2, THBD, THBS1, THBS3, THSD1, TICAM1, TICAM2, TIE1, TIMP1, TIMP2, TIMP3, TIPARP, TIPE1, TLR4, TLR6, TM4SF1, TM4SF18, TMC8, TMEM100, TMEM119, TMEM156, TMEM158, TMEM204, TMEM217, TMEM235, TMEM255B, TMEM74B, TMOD2, TNC, TNFAIP2, TNFAIP3, TNFAIP6, TNFRSF10D, TNFRSF11B, TNFRSF14, TNFRSF19, TNFRSF1B, TNFRSF6B, TNFSF10, TNFSF4, TNNT3, TNS1, TNS2, TOM1L2, TP53I11, TP53INP2, TRADD, TREM1, TRIM38, TRIM47, TRPA1, TRPV2, TSHZ1, TSLP, TSPAN15, TSPAN18, TTLL3, TWIST1, TXNIP, TYMP, UACA, UBA7, UBD, UCN2, VAMP5, VASH1, VCAM1, VEGFC, VIM, VSIG2, VSIR, VSTM4, VWF, WIPF1, WIPI1, WLS, WNT16, WNT5A, WWTR1, YPEL2, ZBTB47, ZEB1, ZEB2, ZFHX3, ZFPM2, ZIC1, ZIC4, ZMAT3, ZNF366, ZNF436, ZNF467, ZNF469, ZNF503, ZNF703, ZNF862, ZP1

Column: mmc4.xlsx-DE_Lists-Unnamed_11
Genes (930): A2ML1, AASS, ACAP1, ACOXL, ACTN3, ACVR2B, ADAMTS19, ADAMTS20, ADAMTS8, ADCY2, ADCY5, ADD2, ADGRB1, ADGRG2, ADGRG5, ADGRL1, ADGRV1, ADM2, ADRA2B, ADRA2C, AFP, AIF1, AIF1L, ALOX5, ALPL, ANK2, ANK3, ANKEF1, ANKRD18A, ANKRD18B, ANKRD24, ANKRD34B, ANOS1, AP1M2, APOBEC3B, APOC1, ARFGEF3, ARHGAP11A, ARHGAP8, ARHGEF19, ARHGEF5, ARID3B, ART5, ASF1B, ASNS, ASPM, ASPNAT, ASRGL1, ASTN1, ATCAY, ATIC, ATP1A3, ATP5MF-PTCD1, AUNIP, AURKA, AURKB, B3GALT5, B3GAT1, B3GNT7, B4GALNT3, B4GALNT4, BARX1, BCAM, BCAS4, BCL2L14, BDH1, BEND3, BEND4, BEX1, BEX2, BEX5, BICDL1, BICDL2, BIRC5, BLM, BRCA1, BRCA2, BRI3BP, BSPRY, BST2, BTBD17, BUB1, BUB1B, C1orf226, C1orf94, C2CD4C, C6orf141, C8orf44-SGK3, CA14, CACNA1B, CACNA2D2, CADM3, CALB1, CALCR, CALN1, CAMKV, CAMSAP3, CAPN13, CAPN6, CARD11, CARMIL1, CARMIL3, CBLC, CBS, CCDC141, CCDC169-SOHLH2, CCDC88B, CCKBR, CCNA2, CCNB1, CCNB1IP1, CCNB2, CCNE1, CCNF, CD177, CD24, CD74, CDC20, CDC25A, CDC25C, CDC45, CDC50B, CDC6, CDCA2, CDCA3, CDCA5, CDCA7, CDCA7L, CDCA8, CDH1, CDH3, CDH4, CDHR1, CDK1, CDS1, CDT1, CECR2, CELF5, CENPA, CENPF, CENPH, CENPM, CENPU, CENPV, CENPW, CEP72, CERS4, CFAP95, CGN, CHAF1A, CHAF1B, CHGA, CHRDL1, CHRNA4, CHRNA9, CHRNB2, CHST13, CHST4, CHST8, CHST9, CIT, CKB, CKMT1A, CKMT1B, CKS1B, CKS2, CLC, CLDN10, CLDN19, CLDN3, CLDN4, CLDN6, CNKSR1, CNKSR2, CNMD, CNTN1, CNTN2, CNTNAP2, COBL, COL26A1, COL2A1, COL9A1, COL9A3, COQ3, CORO2A, CPNE9, CPVL, CR2, CRABP1, CRB2, CRB3, CRIP3, CRIPTO, CRYBB1, CRYBG2, CRYGD, CRYM, CTAGE4, CTCFL, CTH, CTNNA2, CTNND2, CTSV, CUX2, CUZD1, CXADR, CYP26A1, CYP2S1, DAB1, DACT2, DBF4, DCAF12L1, DCLK1, DCX, DDIAS, DDX25, DENND1C, DEPDC1, DEPDC1B, DGKK, DHCR24, DHFR, DHRS11, DIRAS1, DLEU7, DLG2, DLGAP3, DLGAP5, DLL3, DMKN, DNA2, DNAAF4, DNMT3B, DPEP3, DPF1, DPP10, DPP6, DPPA2, DPPA4, DPYSL5, DRAXIN, DSCC1, DSG2, DTL, DTNB, DUSP26, DYDC2, E2F1, E2F2, E2F8, EBPL, ECEL1, EDARADD, EDNRB, EEF1A2, ELAVL2, EMILIN3, EMX1, ENHO, ENTREP1, EPB41L4B, EPCAM, EPHA1, EPHX2, EPHX3, EPPK1, ERBB2, ERBB3, ERCC6L, ERVMER34-1, ESCO2, ESPL1, ESPN, ESRP1, ESRP2, EXO1, EXOSC5, FABP6, FABP7, FAHD2B, FAM110C, FAM111B, FAM117A, FAM169A, FAM241B, FANCA, FANCD2, FANCI, FAT3, FBN3, FBP1, FBXL16, FCHO1, FCRL5, FERMT1, FGF13, FGF19, FGFBP3, FGFR2, FGFR3, FGFR4, FHDC1, FHIP1A, FIRRM, FOXA3, FOXD3, FOXH1, FOXI3, FOXJ1, FOXM1, FRAS1, FREM2, FXYD7, FZD5, FZD7, GABRA1, GABRA5, GABRB3, GABRP, GAL3ST1, GAL3ST3, GALNT12, GALNT13, GALNT14, GALNT16, GALNT17, GARIN5A, GASK1A, GATM, GCNT2, GDAP1L1, GDF3, GDPD2, GINS1, GINS2, GINS4, GLB1L2, GLB1L3, GLDC, GLS2, GLT1D1, GLYATL1, GMNN, GNAO1, GNG4, GOLGA6A, GOLGA6B, GOLGA6D, GOLT1A, GPC3, GPC4, GPM6A, GPR160, GPR176, GPR19, GPR27, GPR63, GPR75-ASB3, GPRIN2, GPT2, GPX3, GRB14, GRB7, GRHL2, GRID2, GRIK3, GRIK5, GRIP1, GRK3, GRM4, GRPR, GRTP1, GTSE1, GYG2, H2BC9, HAPLN3, HAPLN4, HAS3, HASPIN, HCN4, HECW1, HELLS, HERC5, HES3, HESX1, HHLA2, HJURP, HLA-DOA, HLA-DRA, HMGA1, HMGB2, HMMR, HMX2, HOMER2, HOOK1, HPCAL4, HPDL, HPN, HRH2, HRH3, HROB, HS3ST4, HSD11B2, HTR1A, HTR3A, HUNK, IDO1, IFNLR1, IGDCC3, IGFBPL1, IGLON5, IGSF1, IGSF21, IGSF3, IGSF9, IGSF9B, IL17RD, IL34, INAVA, INHBE, INPP5J, IQGAP2, IRS4, IRX2, IRX4, ITLN2, JADE1, JAKMIP2, JARID2, JMJD7-PLA2G4B, JPH3, JPH4, KAT7, KBTBD8, KCNG3, KCNH2, KCNK12, KCNK5, KCNQ2, KCNS1, KDF1, KIF11, KIF15, KIF18B, KIF1A, KIF20A, KIF21A, KIF22, KIF23, KIF2C, KIF4A, KIF5A, KIF5C, KIFC1, KIRREL2, KLF15, KLHDC7A, KLHL13, KLHL23, KLK8, KLKB1, KLRG2, KNDC1, KNL1, KREMEN2, KRT19, KRT8, KRTCAP3, L1TD1, LAD1, LARGE2, LCK, LCTL, LEFTY1, LEFTY2, LGI2, LHFPL4, LIN28A, LIN28B, LINGO1, LMNB1, LMO3, LMTK3, LPAR3, LRAT, LRFN2, LRP2, LRP8, LRRN1, LRRN2, LRRTM4, LSR, LYPD6, MACC1, MAD2L1, MAD2L2, MAGEA4, MAL2, MANEAL, MAP3K9, MAP7, MAPK4, MARVELD2, MARVELD3, MAT1A, MATK, MBOAT1, MCM10, MCM2, MCM3, MCM4, MCM5, MCM6, MCM7, MED12L, MEST, MIS18A, MKI67, MND1, MOB3B, MPP2, MSH2, MSI1, MTFR2, MTHFD1, MTHFD2, MX2, MYBL2, MYCN, MYH14, MYH2, MYO3A, NALCN, NALF2, NANOG, NAP1L2, NAP1L3, NCAN, NCAPH, NDC1, NDC80, NDUFC2-KCTD14, NEBL, NEFL, NEIL3, NEK2, NELL2, NFASC, NIPSNAP1, NKAIN1, NKAIN4, NKX1-2, NLGN1, NLGN3, NLGN4X, NLRP2, NME1-NME2, NMRK2, NMU, NODAL, NOS1AP, NPAS1, NPM3, NPY1R, NR6A1, NRN1L, NRXN1, NRXN2, NSG1, NT5M, NTS, NUDT1, NUDT10, NUP210, NUSAP1, OCLN, OGDHL, OIP5, OLFM1, ORC1, ORC6, OTX2, OVOL1, OVOL2, P2RX5, PACSIN1, PADI3, PAH, PAIP2B, PAK1, PAK6, PALM3, PAQR9, PARP1, PARPBP, PASK, PATJ, PCDH11X, PCK2, PCLAF, PCSK9, PCYT1B, PDCD2L, PDPN, PDZD4, PGBD5, PHC1, PHF21B, PHGDH, PIF1, PIK3AP1, PIM2, PIMREG, PIP5K1B, PIPOX, PIWIL2, PKMYT1, PKP2, PKP3, PLA2G3, PLAAT3, PLCH1, PLEKHA7, PLEKHG4B, PLEKHG6, PLEKHH1, PLK1, PLK4, PLP1, PLPPR3, PLS1, PMEL, PNMA3, PNMA8A, PNPLA5, POC1A, PODXL2, POLE2, POLQ, POLR3G, POU3F1, POU5F1, PPM1E, PPM1J, PPM1N, PPP1R17, PPP1R1A, PPP1R1B, PPP1R9A, PPP2R2B, PRDM14, PRELP, PRIM1, PRIMA1, PRKCB, PRKCG, PRKCQ, PRKCZ, PRODH, PROM1, PRSS16, PRSS8, PSAT1, PSRC1, PTPN5, PTPRZ1, PTTG1, PYGM, RAB11FIP1, RAB11FIP4, RAB17, RAB25, RAB34, RAB39B, RAD51, RAD51AP1, RAD54B, RAD54L, RALGPS1, RAP1GAP, RAP1GAP2, RARRES2, RASAL1, RASEF, RASGEF1A, RASL10B, RASL11B, RBFOX3, RBM14-RBM4, RBM47, RBPJL, RBPMS2, RCOR2, RDH12, RECQL4, RFC3, RFC4, RFLNA, RFWD3, RGL3, RGMA, RHBDL3, RHPN2, RIC3, RIMKLA, RIMS2, RIMS3, RIMS4, RIPK4, RIPOR2, RMI2, RNASEH2A, RND2, RNF103-CHMP3, RORB, RPA3, RPL39L, RPRM, RRM2, RSPO4, RTKN2, RTP1, RYR1, RYR2, SACK1D, SACK1E, SACK1F, SACK1G, SACK1H, SALL2, SALL3, SALL4, SAPCD2, SBK1, SCAND3, SCG3, SCGB3A2, SCN4A, SCN5A, SCNN1A, SCUBE1, SDK2, SDR42E1, SEC14L5, SELENOV, SEMG1, SEPHS1, SEZ6, SFMBT1, SFN, SFRP2, SH2D3A, SH2D5, SH3GL2, SH3GL3, SHANK2, SHISA3, SHISA6, SHISAL1, SHISAL2B, SHMT1, SINHCAF, SIT1, SKA1, SKA3, SLAIN1, SLC13A4, SLC16A1, SLC16A10, SLC1A6, SLC24A2, SLC27A2, SLC27A6, SLC30A2, SLC30A3, SLC34A2, SLC38A4, SLC52A3, SLC7A3, SLC7A5, SLC7A8, SLCO5A1, SLITRK1, SLITRK3, SMIM24, SMN1, SMO, SMOC2, SMPDL3B, SNRPN, SNTG2, SNURF, SORL1, SOX15, SOX2, SOX3, SP8, SPAG5, SPC24, SPIB, SPINT1, SPINT2, SPMIP5, SPSB4, SPTBN2, SPTSSB, SSC4D, ST14, ST8SIA3, STIL, STK26, STK33, STOX1, STOX2, STXBP5L, SULT4A1, SUSD3, SYN3, SYNDIG1L, SYNE4, SYNGR3, SYT2, SYT4, SYT6, SYTL1, TAC3, TACC3, TAF4B, TAFA4, TAFA5, TBL1Y, TC2N, TCEAL2, TCERG1L, TCL1B, TEDC2, TENT5B, TERF1, TERT, TESMIN, TET1, TEX15, TFCP2L1, THBS4, TICRR, TJP3, TLCD1, TLCD3B, TMEM125, TMEM151B, TMEM52, TMEM59L, TMEM63C, TMEM97, TMPRSS2, TMSB15A, TMT1B, TNFRSF8, TNIK, TNK1, TNNI3, TNNT1, TOM1L1, TOP1MT, TOP2A, TOX, TOX3, TPD52, TPX2, TRAIP, TRDN, TRIM6-TRIM34, TRIM71, TRIML2, TRIP13, TROAP, TRPM3, TSPAN33, TSPAN7, TSPOAP1, TSTD1, TTF2, TTK, TTYH1, TUBB2B, TUBB4A, TULP1, UBE2C, UCP2, UGT3A2, UNC13A, UNC5D, UNG, URGCP-MRPS24, USP44, UTF1, VANGL2, VASH2, VIL1, VRTN, VSNL1, VWA2, VWC2, VWDE, WDR62, WFDC2, WFIKKN1, WIPF3, WNK2, WWC1, XK, YBX2, ZBTB8B, ZDHHC22, ZFP42, ZFR2, ZIC3, ZIC5, ZMAT4, ZNF385C, ZNF488, ZNF519, ZNF559-ZNF177, ZNF589, ZNF649, ZNF732, ZNF80, ZNF90, ZSCAN10, ZWINT

Column: mmc4.xlsx-DE_Lists-Unnamed_12
Genes (933): A2M, ABCA4, ABCA6, ABCA8, ABCG1, ABI3BP, ABLIM3, ACE, ACKR3, ACSS1, ACTA2, ACTG2, ACVRL1, ADAM12, ADAM19, ADAMTS14, ADAMTS2, ADAMTS4, ADAMTS5, ADAMTS9, ADCY4, ADGRA2, ADGRF5, ADGRG1, ADGRL4, ADORA2A, ADRA1D, AFAP1L1, AGFG2, AHNAK, AHNAK2, AHR, AHRR, AJAP1, ALDH1A3, ANGPT2, ANGPTL2, ANGPTL4, ANKH, ANKRD33, ANPEP, ANTXR2, ANXA1, ANXA2R, APBA1, APLN, APOB, APOD, APOLD1, AQP1, AREG, ARHGAP18, ARHGAP24, ARHGAP25, ARHGAP29, ARHGAP31, ARHGAP6, ARHGDIB, ARHGEF15, ARHGEF17, ARHGEF28, ARHGEF3, ARHGEF37, ARID5B, ARPC4-TTLL3, ARSA, ATOSA, ATP10D, ATP2B4, ATXN1, B2M, BAALC, BAHCC1, BCL2, BCL6, BCL6B, BDKRB1, BDKRB2, BGN, BHLHE40, BMP1, BMPR2, BTBD19, BTG2, BTN3A2, BTNL9, C11orf96, C1QTNF5, C1QTNF6, C1QTNF7, C2CD2L, C2CD4B, CA12, CA2, CACNA1C, CACNB3, CALCRL, CALHM5, CAPN12, CAPN2, CARD16, CARD8, CASP1, CASP4, CASP7, CAV1, CAV2, CAVIN1, CAVIN2, CAVIN3, CBLN1, CBLN2, CBLN3, CCDC102B, CCDC3, CCDC68, CCDC80, CCDC92, CCDC9B, CCN4, CCRL2, CD109, CD248, CD300A, CD34, CD44, CD82, CD93, CD99, CDH11, CDH13, CDH5, CDH6, CDK19, CDKN1A, CDKN2A, CDKN2B, CDYL2, CERCAM, CETP, CFB, CFH, CHI3L1, CHRNA1, CHST1, CHST15, CHSY3, CLDN11, CLDN5, CLEC11A, CLEC14A, CLEC1A, CLEC2B, CMKLR1, CNRIP1, CNTNAP1, COL12A1, COL13A1, COL15A1, COL16A1, COL19A1, COL1A1, COL1A2, COL27A1, COL3A1, COL4A1, COL4A2, COL5A1, COL5A2, COL5A3, COL6A1, COL6A2, COL6A3, COL7A1, COL8A1, COLEC10, COLEC12, COMMD3, COPZ2, CORO2B, COXFA4L2, CPE, CPEB2, CPED1, CPM, CPQ, CPXM2, CRACDL, CREB5, CREG2, CRIP2, CRISPLD2, CSF2RB, CSGALNACT1, CSPG4, CTHRC1, CTIF, CTNND1, CTSB, CTSF, CTSK, CUBN, CXCL1, CXCL8, CXCR4, CYGB, CYP26B1, CYTH4, DAB2, DACH1, DACT3, DCHS1, DCLK2, DCN, DDX60L, DENND3, DENND6B, DEPP1, DEPTOR, DIO2, DIO3, DIPK2B, DIRAS3, DISC1, DLC1, DLK1, DLL4, DMTN, DNAH1, DOCK10, DOCK4, DOCK6, DOCK8, DOCK9, DOK6, DRP2, DUSP4, DYSF, EBF1, EBF3, EBF4, ECE1, ECM1, ECSCR, EDNRA, EFCC1, EFEMP2, EFNA1, EFNB1, EFNB2, EGFL7, EGFLAM, EGFR, EGLN1, EHD2, ELF4, ELK3, EMCN, EMILIN1, EMP1, ENG, ENPEP, EPAS1, EPHX4, EPS8, ERAP2, EREG, ERG, ESAM, ESM1, ETS1, EVA1A, EXOC3L1, EXOC3L2, EYA4, F2R, F2RL2, F2RL3, F3, FAM107B, FAM114A1, FAM124B, FAM13C, FAM167B, FAM219A, FAM241A, FAM43A, FAM89A, FAP, FAS, FBN1, FBRS, FCGRT, FCMR, FER1L6, FERMT3, FIBIN, FILIP1, FILIP1L, FKBP9, FLI1, FLT4, FMOD, FN1, FOSB, FOSL2, FOXC1, FOXC2, FOXD1, FOXF1, FOXF2, FOXL1, FOXP2, FOXQ1, FOXS1, FRMD4B, FRMPD2, FZD1, FZD10, FZD4, FZD8, G0S2, GABRE, GALNT18, GALNT5, GASK1B, GATA2, GATA3, GBP1, GBP2, GBP3, GDF15, GDPD5, GEM, GGT5, GIMAP1, GIMAP1-GIMAP5, GIMAP4, GIMAP5, GIMAP6, GIMAP8, GIPC3, GJA4, GLIPR1, GLIS1, GLIS3, GMFG, GNG11, GNG2, GOLGA7B, GOLGA8A, GPIHBP1, GPNMB, GPR162, GPR4, GPR85, GPRIN3, GRAP, GREM1, GRK5, GUCY1A1, GUCY1A2, GUCY1B1, HAPLN1, HBEGF, HCFC2, HCLS1, HECA, HECW2, HEG1, HES4, HEY1, HEYL, HGF, HGSNAT, HHEX, HIC1, HIGD1B, HIVEP3, HLA-E, HLX, HOPX, HOXB2, HOXB3, HOXB4, HOXB5, HOXB6, HOXB7, HOXB8, HOXB9, HOXD1, HPGD, HRH1, HSD11B1, HSF4, HSPB6, HSPE1-MOB4, HSPG2, HTRA1, HTRA3, ICAM1, ICAM2, ICOSLG, IDUA, IER5L, IFI16, IFI44, IFIT2, IGF2, IGFBP1, IGFBP3, IGFBP5, IGFBP7, IL11, IL13RA2, IL16, IL18R1, IL1B, IL1R1, IL1RAP, IL32, IL3RA, IL6, IL6ST, ILDR2, INHBA, INHBB, INSC, IRAK2, ISLR, ISLR2, ISM1, ITGA1, ITGA10, ITGA11, ITGA2, ITGA4, ITGA5, ITGA8, ITGA9, ITGB3, ITPKB, ITPRID2, ITPRIPL2, JAG2, JAK2, JAK3, JCAD, JUN, JUNB, KANK3, KAT2B, KBTBD11, KCNA5, KCNE3, KCNE4, KCNF1, KCNJ15, KCNJ2, KCNJ8, KCNN3, KCNQ3, KDM6B, KIAA1549L, KIAA1755, KIF19, KIFAP3, KIFC3, KITLG, KL, KLF2, KLF6, KLF9, KLHL41, KLHL6, LAMA2, LAMA4, LAMB1, LAMB3, LAPTM5, LBH, LCP2, LDLRAD2, LGALS1, LIF, LIMCH1, LIMS3, LIX1L, LMO2, LOX, LOXL2, LOXL4, LPAR1, LPAR6, LPCAT2, LRATD1, LRRC17, LRRC32, LRRC70, LRRC8C, LTB, LTBP2, LTBP3, LTK, LUM, LXN, LY6H, LYL1, LYST, LYVE1, MAF, MAMLD1, MAN1A1, MAP3K7CL, MAPK11, MAST4, MBNL2, MCAM, ME3, MECOM, MEDAG, MEF2C, MEIS1, MEIS2, MFRP, MGLL, MGP, MICAL2, MICALL2, MICOS10-NBL1, MLKL, MLLT6, MMP1, MMP11, MMP14, MMP28, MMP3, MMP9, MMRN1, MMRN2, MOB3A, MRC2, MSRB3, MSX1, MT2A, MTSS1, MTUS1, MVP, MXRA5, MYBPH, MYCT1, MYH3, MYL1, MYOF, MYZAP, NBL1, NBPF10, NBPF14, NCKAP5, NDRG1, NEDD4, NFIB, NFIC, NFIX, NHERF2, NID1, NID2, NLRC3, NLRC5, NLRP1, NNMT, NOS2, NOS3, NOSTRIN, NOTCH4, NOVA2, NOX4, NPAS2, NPR3, NPTX1, NR2F1, NR2F2, NR4A2, NR4A3, NRG1, NRP1, NT5E, NTN1, NTN4, OAF, OAS3, OLFML1, OPTN, OSMR, P4HA2, P4HA3, PAG1, PALMD, PAMR1, PAPPA, PARP10, PCDH12, PCDH17, PCDHGA10, PCDHGA12, PCDHGB5, PCDHGB6, PCDHGB7, PCDHGC3, PCSK6, PDE1C, PDE3A, PDE4C, PDE4D, PDE7B, PDE8A, PDE8B, PDGFB, PDGFRA, PDGFRB, PDK4, PEAR1, PECAM1, PEDS1-UBE2V1, PGF, PHC2, PHLDA1, PHYHIPL, PIK3CG, PIK3R6, PITPNM2, PKNOX2, PLA2R1, PLAGL1, PLAT, PLAU, PLCE1, PLCL1, PLD1, PLEK2, PLEKHG1, PLEKHG5, PLK2, PLOD1, PLP2, PLVAP, PLXDC1, PLXNA2, PLXNA3, PLXNB3, PLXND1, PMP22, POPDC1, POSTN, PPARG, PPP1R18, PPP1R9B, PPP2R5B, PRDM1, PRDM8, PREX1, PRG4, PRICKLE4, PRKCE, PRKCH, PRND, PROS1, PRR16, PRR29, PRR5L, PRRX1, PRSS1, PRSS2, PRSS23, PRSS3, PTCHD4, PTGDR2, PTGER4, PTGIR, PTGS1, PTGS2, PTH1R, PTP4A3, PTPRB, PTPRE, PTPRM, PTX3, PXDC1, QPCT, RAB27B, RAI1, RALGDS, RAPGEF5, RARB, RASGRP3, RASIP1, RASSF2, RBM24, RBMS3, RCSD1, RFTN2, RFX8, RGCC, RGL1, RGS20, RGS3, RGS4, RHOB, RHOBTB3, RHOJ, RIN2, RIN3, RIPOR1, RIPOR3, RNASE1, RNASE4, RNF144A, RNF152, RNF19A, ROBO4, RORA, RPS10-NUDT3, RPS6KA2, RUNX1, RUSC2, S100A6, S1PR1, S1PR3, SAMD5, SAMD9, SAMD9L, SAMSN1, SAT1, SCARF1, SCG2, SCHIP1, SCN3B, SEC16B, SEC31B, SEMA3C, SEMA5A, SEMA6D, SERPINE1, SFXN3, SGIP1, SGK3, SH2D3C, SH3BP5, SH3PXD2A, SH3RF3, SH3TC1, SHANK1, SHANK3, SHC2, SHE, SIAE, SIPA1L2, SIX1, SIX2, SLC12A2, SLC16A3, SLC16A6, SLC1A4, SLC30A4, SLC40A1, SLC46A3, SLC6A1, SLC6A12, SLC6A17, SLFN11, SLFN5, SLITRK2, SLITRK6, SMAD6, SMOC1, SMPD1, SMPDL3A, SMTN, SNAI2, SNED1, SNRK, SOX17, SOX18, SOX5, SOX7, SP6, SPARC, SPATA18, SPHK1, SPNS2, SPOCD1, SPON2, SPTA1, SPTBN5, SQOR, SRGAP1, SRGN, SRPX2, SSC5D, ST3GAL5, ST8SIA4, STAB1, STARD13, STARD8, STARD9, STC1, STING1, SULF2, SULT1C4, SUSD6, SVEP1, SVIL, SYNE1, SYNE3, SYNM, SYNPO, SYTL3, SYTL4, TACC1, TAL1, TAMALIN, TANC1, TBC1D3F, TBC1D9, TBX15, TBX18, TBX2, TBX3, TBX5, TBXA2R, TBXAS1, TCIM, TCIRG1, TDRD10, TENM4, TF, TFPI, TFPI2, TG, TGFB1, TGFB1I1, TGFB2, TGFB3, TGFBI, TGFBR2, TGM2, THBD, THBS3, THSD1, THSD7A, TICAM1, TICAM2, TIE1, TIMP1, TIMP2, TIMP3, TIPE1, TLR4, TM4SF1, TM4SF18, TMC8, TMEM100, TMEM117, TMEM204, TMEM217, TMEM233, TMEM235, TMEM255B, TMEM74B, TMOD2, TNFAIP2, TNFAIP3, TNFAIP6, TNFRSF10D, TNFRSF14, TNFRSF19, TNFRSF1B, TNFRSF6B, TNFSF10, TNFSF15, TNFSF4, TNNT3, TNS1, TNS2, TOM1L2, TP53I11, TP53INP2, TRADD, TREM1, TRIM38, TRIM47, TRPA1, TRPV2, TSHZ1, TSPAN15, TSPAN18, TTLL3, TWIST1, TXNIP, UACA, UBA7, UBD, UCN2, UNC5B, VAMP5, VASH1, VCAM1, VEGFC, VIM, VSIG2, VSIR, VSTM4, VWF, WIPF1, WLS, WNT5A, WWTR1, YPEL2, ZBTB47, ZEB1, ZEB2, ZFHX3, ZFPM2, ZIC1, ZIC4, ZNF366, ZNF436, ZNF467, ZNF469, ZNF503, ZNF703, ZNF862, ZP1
